Paper: PMC9794283
Gene lists read by software from the paper's tables and supplementary files (Rummagene). Names were converted to human gene symbols, whatever the organism studied; row order is not kept.

Column: medi-101-e32300.nxml--Gene_symbol
Caption: initially obtained (Fig. 2). Thereafter, the downloaded TSV file was opened with the Cytoscape **3**  The degree value of 23 target proteinsMAPK3MYCHSP90AA1PPARGHRASTLR4PTGS2IL10MMP9ERBB2PTPRC
Genes (12): IL6, ALB, JUN, AKT1, STAT3, EGFR, TNF, SRC, EGF, IL1B, TP53, VEGFA

Column: medi-101-e32300.nxml--Gene_symbol_1
Caption: initially obtained (Fig. 2). Thereafter, the downloaded TSV file was opened with the Cytoscape **3**  The degree value of 23 target proteinsMAPK3MYCHSP90AA1PPARGHRASTLR4PTGS2IL10MMP9ERBB2PTPRC
Genes (11): HSP90AA1, PPARG, PTGS2, MYC, HRAS, ERBB2, TLR4, MAPK3, PTPRC, IL10, MMP9
